Paper: PMC11683055
Source: Rummagene, which extracts columns of genes from supplementary tables. Genes are given as human symbols even where the study used another organism, and not in the table's order.

Column: Table_1.XLS-Sheet1-Unnamed_4
Genes (45): ABCA3 HELT SPOPL TWF1 TUSC3 USP48 JPH3 CLC THADA MRPL3 MAP6 FAR1 ARID1B ERVW-1 PIAS2 TPM2 LMNB1 SULT1C4 SMAD2 ATP5F1A GPC3 NPR3 FCHO2 GK NECAP1 PIGZ TTYH2 HDAC7 MACF1 ADAMTS12 CTNNA2 TNPO1 SAMTOR ACOT1 SELENOI ITCH BPHL ZNF462 ZBTB7C PTPRF KIDINS220 SKOR2 PTPN2 MYO1B SNAP47
